Paper: PMC7666739
Gene lists read by software from the paper's tables and supplementary files (Rummagene). Names were converted to human gene symbols, whatever the organism studied; row order is not kept.

Column: CAM4-9-8498-s014.docx-0-Table_S6_The_detailed_process_of_constructing_the_genetic_mutation_model_in_the_Allen_cohort_1
Caption: SYNE2, GRM3, and FLNC were included in the model after running 24 steps (Table **S6**)  Table S6  Click here for additional data file
Genes (25): THSD7B NLRP10 NOTCH4 PCDH15 SYNE2 ASPM COL4A4 GRM3 MYO9A PRUNE2 SACK1B COL11A2 ABCA4 SLITRK3 COL4A5 SCN1A SCN2A FLNC EPHA7 MYO5B ANKRD30A HYDIN XIRP2 ZNF804A NRXN1

Column: CAM4-9-8498-s013.docx-0-Table_S5_The_association_between_frequently_mutated_genes_and_response_to_ICIs_therapy
Caption: receiving ICIs therapy by conducting χ 2 test (Figure 1A). As shown in Table **S5**  Table S5  Click here for additional data file
Genes (142): ERBB4 ZNF99 CDH6 MROH2B TP53 CCDC68 NLRP10 BCLAF1 CSMD1 VPS13D ZNF804A FAT4 KMT2D NRXN1 PTPRN2 SLITRK6 CD163L1 ALPK2 FBN2 VPS13B DNAH7 DNAH17 SACS SCN11A APOB MYH2 PCDH18 UBR4 TENM1 COL6A6 SCN2A CACNA1D MYH11 POTEF ACSM1 SCN5A TPTE PRUNE2 SPHKAP F5 ODAD2 EPHA7 ASXL3 TNR ATR MYO9A ADAM28 COL4A5 DDX60L RFX6 LAMA3 ANKRD30A PLCL2 PPP1R3A SYNE2 TRPC4 RGPD4 FLNC OTOGL PDZD2 HECW2 IGSF10 SCN1A RALGAPB PCDH15 SPTA1 GABRG1 SPOCK3 ADCY8 COL4A4 ZNF285 GK2 MECOM NOTCH4 SYCP1 FCRL5 RIMS1 DSG4 DPP10 PLEC BSN MGAM NLRP5 SRRM2 COL11A2 ERC2 PAPPA THSD7B BRINP1 HYDIN TLR4 GRM3 OBSCN LRRK2 FMN2 PDE4DIP CD163 SLC34A2 RNF213 CNGB1 STK31 ABCA4 COL5A1 CACNA2D3 BIRC6 ASPM COL12A1 MACF1 NLRP4 MYH13 CCDC141 DNAH8 SIPA1L1 SYNE1 CDH9 HEPH ACAN NLRP2 COL6A3 KALRN PKD1L2 FRG1 DOCK2 TIAM2 GPR158 RTTN DNAH1 ABCC9 CDH18 PRDM9 DMBT1 SLITRK3 CACNA1S KMT2C SLC9C2 NEBL XIRP2 DCLK3 SACK1B MYO5B MAGEC1 SCN4A

Column: CAM4-9-8498-s013.docx-0-Table_S5_The_association_between_frequently_mutated_genes_and_response_to_ICIs_therapy_3
Caption: receiving ICIs therapy by conducting χ 2 test (Figure 1A). As shown in Table **S5**  Table S5  Click here for additional data file
Genes (141): ST18 DSP USH2A BAZ2B GALNT13 LHCGR PTPRB ADAMTS18 PLB1 NF1 DLEC1 MYOM2 KMT2B MUC5B HMCN1 MYH14 PTPRC DCHS2 TACC2 PTPRT PCDHB4 TENM3 FREM1 ATRNL1 BRAF LRP2 VPS13A MYO3A COL22A1 MCTP2 ATM ANKS1B CASR LPA HNRNPCL1 SCN10A PAPPA2 MYH1 TRPM6 CSPG4 CMYA5 DNAH11 MKI67 PLCH1 RNF17 WDR49 UGT2B15 SZT2 HRNR CRB1 ADAMTS12 SCN3A LRP1B GPR179 PKHD1L1 LCT BRCA2 SLC8A3 ADAMTS20 TEX15 LAMB4 TCHHL1 DSCAM CFHR4 RYR3 CFTR ZNF729 SPATA31D1 PKHD1 NRAS ADAMTS6 ARID2 NAV3 AHNAK2 ADCY10 TRANK1 PXDNL FAT3 DOCK3 SLC9A2 SI CACNA1A PCLO TRERF1 LRRIQ1 FBN3 RYR2 TNXB TSC1 COL1A2 CNTN4 TRIOBP DNAH5 ANO2 ZAN TENM4 ABCA13 FNDC1 DNAH10 CNTNAP2 PLXNA2 NEB EVPL ZNF536 LRRC7 KMT2A MAGEC3 ZFHX4 LAMA1 DCC MXRA5 NCKAP5 ACSM2B HECTD4 PLA2R1 ZNF208 FLG ADAM7 MUC17 NOS1 SLC8A1 NRG1 AFF2 DNAH9 CCT8L2 TRRAP MYH6 MMRN1 CHD3 CPAMD8 ANK1 UGT2B4 TTN STAB2 MUC16 MRC2 SLC4A10 DPYD ITGAX RP1L1 VWF

Column: CAM4-9-8498-s013.docx-0-Table_S5_The_association_between_frequently_mutated_genes_and_response_to_ICIs_therapy_6
Caption: receiving ICIs therapy by conducting χ 2 test (Figure 1A). As shown in Table **S5**  Table S5  Click here for additional data file
Genes (141): TNC COL5A3 SAMD9L TACR3 ASTN1 COL4A1 RANBP2 EPHA6 SPEF2 SLIT2 NYAP2 ZNF831 SNCAIP TNN VCAN CDH23 NLRP11 SCN9A USP29 MEGF10 MYH15 HERC2 CDC27 PCDHA3 KSR2 DYNC1H1 LRRN1 KDR BRINP3 EPPK1 ITGA11 SPAG17 MYCBP2 PTPN13 THSD7A ABCA12 RPTN DSG1 NBEA C6 FCGBP GFRAL TSHZ2 ADAM2 STXBP5L MAST4 SCN7A ZDBF2 CNGB3 PGK2 MTUS2 GRIN2A DSG3 MPP7 CHD7 GON4L FAT2 FLG2 ITPR1 MYH4 CACNA1E SVEP1 COL9A1 SPEG PPFIA2 DSC1 COL4A6 ROS1 PTPRD RIMS2 RELN CFH COL7A1 SORL1 MYO15A TIAM1 KCNH7 COL3A1 APC EGFLAM PSD4 TP63 DMD PTPN11 FRY FILIP1 MUC4 GRID2 KCNT2 SLFN11 TENM2 FAM135B NLRP13 ANK2 SPTB MYO18B TMEM132B LAMA2 ANK3 PREX2 BNC1 DSC3 MACC1 LTBP1 FAM47C COL21A1 TAF1L COL4A3 PLIN4 LTBP2 HHLA2 C3 BRINP2 PLCB4 ATP13A4 CDH8 FER1L6 ANO4 PIK3C2G FLNB KCNB2 SDK1 AGBL1 UNC79 MYOCD COL14A1 COL11A1 TC2N CTNND2 RYR1 FRAS1 FREM2 NLRP8 GRM8 ZFPM2 NPAP1 EXPH5 PLCB1 MAGI2 LYST BLTP1
